Paper: PMC2892302
Gene lists read by software from the paper's tables and supplementary files (Rummagene). Names were converted to human gene symbols, whatever the organism studied; row order is not kept.

Column: v1.xml-Table_2-Unnamed_0
Genes (7): IL5, IL13, IL4, IL2, SEA, ITSN2, IL10
